Source: Rummagene, which extracts columns of genes from supplementary tables. Genes are given as human symbols even where the study used another organism, and not in the table's order.

Genes (110): GABRB2, KLHL1, OLIG1, ROR1, DTNA, HELZ2, MCTP1, FAM153A, DMTN, CMIP, VANGL1, RBFOX3, CLOCK, ABLIM2, INPP5A, CNBD1, CPT1A, SLC2A9, CABLES1, ACTR6, IL36RN, PRAMEF11, LRRC47, HYDIN, RGS5, SLC38A4, DPP10, HCN1, ENDOD1, HOOK2, SPACA7, PROS1, UNC13B, MICU1, NLRP11, THBS4, ODF2L, MYLK3, SP7, KCNJ12, SCNN1B, DCX, PPP1R16B, UPF2, ZSWIM6, KIAA1328, CAPZA1, CPNE4, NBEA, ARAP2, TNKS, FREM3, OPCML, GRIN3A, SCPEP1, PDE4DIP, MED26, PRIM2, OBI1, C2CD3, TDRP, RASGRF1, MXD3, HMCN1, HEPACAM, GALNT2, BAHCC1, SCHIP1, NLRC4, ESPNL, NAALADL2, KDM4B, SVOPL, TNRC6C, ERBB4, IMPG1, XAF1, ADAMTS6, GREM2, XCL1, HLA-DRB1, DPYSL3, ACTN2, PPFIA1, OR52B4, AMPD3, CCBE1, CELA3A, KLHL38, NPEPL1, AGBL1, ANKRD36, PTPN22, DAG1, RORA, ARHGEF17, KHDRBS3, SEC31A, MAST4, ZNF385B, SDCBP, PURB, ATP6V1C1, WWC2, APLF, KCNMB2, MAVS, OR2C3, CFAP95, ZNF160
Column: 12935_2020_1459_MOESM4_ESM.xlsx-somatic_mutation-Gene
Caption: T (Fig. 5c). Besides, the somatic mutations of the organoids were identified (Additional file **4**)  Additional file 4: Data S2. The somatic mutations of the organoids

Paper: PMC7397673
